Paper: PMC10906931
Source: Rummagene, which extracts columns of genes from supplementary tables. Genes are given as human symbols even where the study used another organism, and not in the table's order.

Column: sciadv.adk8123_sm.pdf-10-PIK3C2G
Genes (8): AKT1 ATM CDK1 CDK2 MAPK1 MAPK14 PLK1 SRPK2

Column: sciadv.adk8123_sm.pdf-10-EGFR
Genes (8): CASK CDK1 GSK3B MAPK6 MARK4 PRKCZ SRPK1 TTBK1
